Paper: PMC6114948
Gene lists read by software from the paper's tables and supplementary files (Rummagene). Names were converted to human gene symbols, whatever the organism studied; row order is not kept.

Column: oncotarget-09-32161-s004.xlsx-Table_S4-Unnamed_0
Caption: focus was placed on the 20 significantly mutated genes previously found in LUSC [3] (**Supplementary Table 4**)
Genes (20): NOTCH1, NF1, CDKN2A, ARID1A, ARHGAP35, FAT1, TP53, PIK3CA, RASA1, KDM6A, IRF6, PASK, RB1, NSD1, FBXW7, KMT2D, PTEN, CUL3, HRAS, NFE2L2

Column: oncotarget-09-32161-s003.xlsx-SNP-gene
Caption: and methylation changes in each gene and patient age, we reported the results in **Supplementary Table 3**
Genes (813): KYNU, C2orf42, SLAMF6, MCOLN1, H3C1, SLC39A4, STARD6, HAS2, TRAF3, MIX23, PAGE2B, KRT10, MBOAT2, LPL, PDGFD, TLE1, DGKG, PCGF1, NUDT4, LRRCC1, AOC3, POF1B, ABCE1, RHBDL3, IRX2, CERCAM, TIMM50, CRYBA1, LACTB2, ZCWPW1, ASB14, PAEP, HOXA10, POLR3A, MAGEC2, EDN3, PIGM, HTATIP2, PTPN1, MRPL3, CNKSR2, GRIN3A, MAPK1IP1L, KIF26B, PBX3, WDR82, PLSCR4, TBC1D3F, KIF5C, ERI3, IPO4, BCL2L10, WBP1L, ELMO1, NRP1, TNFRSF10A, H3C4, SH2D3A, OR4K14, USP29, LDAH, PRDM4, STX10, LNP1, OR4N2, KLK2, TMEM100, ZNF280D, BMP5, NUDT1, WDR59, SCARB2, CCDC200, AHNAK2, PLAA, RETNLB, RBM46, OR4S2, ASB17, CORO6, FEZF1, BID, CETP, FARSA, RASA4, ITIH3, KCNJ16, WDR27, MAB21L4, GXYLT2, TRIM23, CEACAM6, OR5L2, FAM199X, NHLRC1, ADH7, MTERF4, GGA3, FOXO4, CX3CR1, CDK5R2, GDF7, RGS22, ZBTB10, CREG2, GCSAML, DPPA3, CASP5, PRR19, PKP1, KCNAB2, CD320, MCPH1, TMEM130, HLX, NADK, TGDS, OTOP1, MORF4L1, CRISP1, CPED1, MYO9A, BICC1, ANAPC2, PUF60, TEX13A, ADRA2B, PPP2R1A, ECH1, CAND2, UGDH, PDE1C, APIP, PITPNM3, HTN1, KRTAP4-6, AGRP, SEC22C, EIF2B3, UPP2, TMEM45A, PCDHB5, ZNF585A, L2HGDH, GRIA3, SEMA3C, PRSS16, COPS6, MADCAM1, PBX2, GLT8D2, TENT4B, OR6M1, FFAR4, ING4, PLEK, RBM11, BRDT, SENP3, MS4A3, GPD2, ACOT13, ZGRF1, TBX4, MLF2, SIGLEC10, SMARCB1, MYOZ2, SLC39A2, PTPN22, OPALIN, ALAS2, ZBTB20, C1orf159, SNAP25, COQ5, TACC2, PDK1, TAGAP, PDILT, TMEM177, PTGDR2, STPG3, ZNF41, MTCL1, EIF3E, ART3, NMI, COL11A1, SHD, PLAAT5, NUP62, ZNF714, SLC35F4, CTSD, DOCK10, DUSP12, TSPY1, APOBEC3C, MAGEC3, DENND1A, LPCAT4, ZNF160, PTGIS, CSNK1A1L, ACER1, BOP1, MOGAT1, NSMCE3, FASLG, ERLEC1, PNPLA8, C19orf12, KLF15, TMEM184C, ITGAL, KRTAP4-12, RBM4, HS2ST1, TRIM10, GJC1, RAB3D, FGF12, NRBP1, CACNG1, CALR3, TRMT44, TPSG1, DDX42, BCKDHA, FAM151A, WDR48, HLA-DPA1, PTPRF, TEKT1, USP9X, FRY, IPO8, CPAMD8, CHP2, LOXL4, CRAT, ACTBL2, LAG3, PAGE1, HHIP, TARS1, ODF4, SPRY1, SCNN1D, ZKSCAN4, APPL2, ZDHHC9, OR52N5, MFSD8, MYG1, IL20RA, PDSS2, SP140, POPDC1, RPAP1, SPART, PCDH11X, CYRIB, HTR6, C11orf65, TMEM270, CHAMP1, CRYGS, RBM26, KRT19, TRIM38, MRPL45, ANO1, ZNF234, PLCL2, SOAT2, C1orf35, AACS, R3HDM1, IFIT1, EEFSEC, PCNX2, SLF2, CNBP, EMCN, MS4A7, TM4SF1, HTR1F, NWD1, DDX19A, SENP5, TTI1, INSC, WASF3, PRR11, KIF2B, ELK4, KIF2C, ZNF157, NINJ2, SLC28A2, KLHL23, RPL17-C18orf32, SLC30A5, CCDC88C, CCBE1, PLGLB2, EPYC, MAPKBP1, MICALL2, CNTNAP5, DCC, COLGALT1, DNMT3L, GPRC5C, ZSCAN1, ADCY4, PRG4, DCHS1, SLC17A1, KLHL31, OR1A2, GPR20, KLK14, PPP2R2D, PYDC2, OTOS, ANXA1, ZNF777, HPGDS, COL13A1, RGS6, BRINP2, S1PR3, ZNF284, PDS5A, TOP1MT, CTAGE6, CALHM4, KCNK7, PDE1A, MCMDC2, RIPK2, IMMP1L, ACADVL, FZD7, MSRA, HCLS1, KIDINS220, ZC3H8, ADPGK, IBA57, PRR23C, CEP19, TTF1, CLDN2, PRG2, KIAA0319, ZNF852, LCE1B, NACC1, PLA2G4D, HS3ST5, ARHGAP18, DNAJC8, NELFA, XRN2, PTPRE, SYTL1, ANKS3, HIPK2, STAG2, KCTD20, PCDHB15, IL5, SLC5A11, NAPG, MAN1A2, KLK5, NOL9, PRMT1, NPTN, BTLA, OGDHL, NAA50, MAK, ZBTB16, TMX4, SNX15, ADCY3, METTL23, NBR1, QSOX2, CTRC, BUD31, CHL1, USP31, NSG1, KCTD8, SSTR4, ZNF253, UCK2, TMC3, NLRP14, RASSF6, FAM114A1, SPATA20, VAT1L, ZFP42, KRTAP10-11, OR4F15, PINK1, CYP4A11, STK10, SHANK2, RANBP6, SMPDL3B, TXNDC16, CYP3A43, PARG, SGCE, KLRC3, IQCK, TEX12, INSRR, BRD4, KCTD14, OR4A5, RELN, IL12RB1, NUP153, CACNG4, SLC61A1, HJV, ABTB3, TATDN2, KYAT1, CPNE2, AP5S1, KCNU1, PPY, RBM28, PDE10A, TSPAN14, LAIR2, TAS2R8, FKBP6, NEFM, HSPB7, GBX2, LGALS8, PUS10, PTEN, DNAJC19, ITGA2B, PNPLA5, TMEM121, KCNQ5, DISC1, SEPTIN4, BMAL1, GOLT1A, BOD1L1, TRIM68, STEAP4, PRMT3, NDRG2, TMEM108, TFPI2, UBAP1, PPP1R35, ZPBP2, STAB2, MEAK7, POU2F3, ASCL3, ZDHHC23, DPYD, LRATD1, RPTN, FBRS, ARMC7, ZNF721, PMP22, OR6F1, LY6G6C, LHX9, GJA9, KDM3B, SREBF2, SMC6, ZRANB2, TMEM234, INSM2, FCER2, ADAM2, CYRIA, ELOVL5, ATG14, SLC5A7, VPREB3, TP53INP2, SDHAF2, NPY2R, PUS7, CACNB3, SENP1, MT3, PRRC1, KIF19, KIR2DL1, FCGR3A, CFI, P2RY2, MRGPRE, GEN1, ADCY6, NEO1, ZMYM4, SYNE1, BTBD9, PRPF3, AMBRA1, ATG12, STX4, AKR7L, OR8I2, PELI1, VMA21, PPM1D, MDC1, PLEKHG7, WDTC1, IREB2, DYRK2, KEL, CCDC159, OR6B2, MROH8, CHPF2, SALL3, CDKN2C, DAW1, FRYL, NR2C2, APOBEC3A, SLC2A9, FAAP24, OR2T4, CNN3, KRT40, IL12B, NCOA7, NDUFV1, SLC46A1, ZNF79, KIF21B, H4C3, CARD14, PRB1, KLKB1, PCDHGC5, KPTN, HEY1, BEX4, OR2AG2, PRR5, MT-CO2, TRMO, H3C6, RABL3, SYNPO, NIF3L1, CXorf66, KIFC2, GAPDH, ZFP30, CYP4F2, FERMT2, NLRP4, RNF150, NUP54, LGR5, SSMEM1, MAP4K5, CDC42BPA, ELK1, CABLES2, COL1A1, KCNMA1, C1orf87, SULF1, ETFB, CCDC171, SMARCA2, PLG, EN2, FCHO1, QTMAN, BOLA1, PDPK1, ZNF12, CSRNP2, LAMA1, CSRP3, SH3RF3, NUP88, TBP, NDUFA7, UBE2C, DVL1, ZNF687, SLC18A1, RO60, HEXA, MEX3D, POLR3B, CEP85, PNMA8B, MYL11, CLEC12A, PEX1, CD28, HCAR1, ATP2B4, LCN8, LAP3, AVP, DLGAP5, PHF21A, GPR137C, BASP1, COL24A1, KLHL3, SEMA6C, HRH4, GRHPR, RMND5B, CRACR2A, TBX19, POC5, ACVR2B, METTL25, CERS4, PAICS, KCNC4, ABLIM2, RANBP3L, HDGFL3, JUND, CNTRL, DMRT2, PSG1, SPEN, KRTAP1-5, DTX4, UGT2B11, TRPM7, SLC35D3, GABRA3, PSAPL1, SLC29A2, SHOX2, HOOK1, CHAD, CYP21A2, OR8K5, SMR3A, ZFAND6, UNG, LCMT2, AP4S1, PGK1, WDR7, FBXW7, MUC16, HCN4, UNC13C, ANXA4, ADRA2A, TNC, IL13RA1, HBEGF, PRPF18, CEP164, DEF8, PDIA2, PJA2, SLC23A1, C8orf82, ZNF823, MICAL2, SIKE1, MRPL22, SYNJ1, SIGLEC16, MR1, AMT, HIVEP3, PHF10, INHBB, RNF112, CHRM4, KCTD18, FAAP100, TSPOAP1, FLI1, CPPED1, SESN2, GALP, TAS2R4, SIPA1L1, DLC1, ICA1, MPO, TNFRSF11B, C22orf31, RPS9, ZNF365, TLX1, OVCH1, L1CAM, PEX14, TREH, PLA2G2D, STAP1, CLDN19, RAX, NCF4, PPP1R3C, RXFP1, SLC25A42, MAP3K5, ZNF776, SEC61A1, EPHA2, ZFAND2A, PDE4B, APC, SLC6A19, CAMK2D, HBD, ACVR1, ITIH5, AGTR1, WNT16, ISCA1, APCDD1L, ADAMTSL4, DNAH5, CNPY1, NRP2, NET1, TBC1D31, CRYZL1, IL17F, ASB2, USP38, SPSB1, EIF4ENIF1, RILPL1, UCP3, ZNF529, YAE1, ZNF665, MYH3, OR52R1, RUBCN, TSHR, FAM204A, SNX7, NLGN4X, ANXA3, ASPA, RFX2, SPATA2, ENTHD1, ATP8B1, GNL3L, LDAF1, RASEF, GMFG, PARN, CSTF2, WARS2, UBE2F, ST8SIA5, FBXL7, SATB2, HPR, C1QB, EPAS1, SUMF1, GLUL, PIEZO2, MYL2, CLEC4E, CLEC17A, CBL, CDH4, RHPN2, CYP11B2, ASPN, CRISP2, DBNL, SLC35G1, P2RX3, TFB2M, IL5RA, AGGF1, PPP2R5E, GBP5

Column: oncotarget-09-32161-s003.xlsx-SNP_low_impact_mut_excluded-gene
Caption: and methylation changes in each gene and patient age, we reported the results in **Supplementary Table 3**
Genes (734): KRT19, JUND, PELI1, PAGE1, TBC1D31, WDR27, ADAM2, PITPNM3, MEX3D, C2orf78, CDKN2C, WNK4, RAG1, NOM1, PAM, CHAMP1, CACNG4, PCDHA5, OR1A2, AGTR1, OR6T1, LPL, SYTL1, PRMT7, NADK, STOX1, CCBE1, PCDHGC5, BICC1, PARN, FTO, FAM186B, SPEN, KRTAP1-5, AQR, VPS26B, PMP22, UBE2F, CEACAM6, TFPI2, OR2T11, RASEF, LAIR2, PPP1R35, PSG1, VARS2, E2F3, NELFA, SNX7, ZDHHC23, ZC3H8, RHBDL3, ZNF585A, DNMT3L, MS4A3, CLEC17A, CEP97, KCTD8, ACOT11, C1orf174, C1orf35, BOD1L1, TRIM58, CSDE1, SYNJ1, PAICS, IL12RB1, KCTD20, CRYGS, OR5C1, SLC29A2, BOP1, DOCK10, BID, MAGEA6, C2orf42, KYNU, CHL1, SPRY3, KIF19, ETV3, ADCY6, ADARB2, ANXA4, PTGIS, ASB17, NPAS3, ACER1, CYP3A43, PTPRE, KCNRG, NUP88, MIER1, PRRC1, RABL3, CALR3, GPR20, MAPKBP1, ACTBL2, BRDT, TSPOAP1, STK10, QTMAN, EMILIN1, SLC4A9, DNAJC8, MBOAT2, ZNF534, KIDINS220, WASF3, BBOX1, SLC25A15, GDF7, PLSCR4, UBN1, PPP1R3C, FAM53C, PGAM4, KLK2, LRRC17, PRSS16, MAPKAPK3, RNF150, SULF2, PRR35, FCHO1, CACNG1, SH3RF3, NDC80, OR52N5, NMI, PARG, TNC, VPREB3, ANXA3, ZBTB20, ADH6, AHNAK2, DAW1, LNP1, IARS2, KLHL23, PTPN1, KCNJ16, ING4, OR2T2, SYNE1, IL17F, ZNF688, FASLG, DISC1, SLC35D1, PIM1, ZC3H14, RFPL2, TPSG1, KEL, H2BC12, KYAT1, NACC1, NNMT, TMEM184C, TMEM121, MAML1, ODF4, PRPF18, MROH8, RBM26, RGS22, CLDN19, ZNF776, FBXO34, CACHD1, CTSD, MAGEC3, CD300E, PPP2R1A, SSMEM1, ARMC9, MSR1, GPRC5C, KANSL1, SENP3, KCNC4, SPRY1, CACNB3, GPR21, EIF4A3, SQOR, KLKB1, TNNT3, PDILT, HCN4, KRTAP4-6, SEMA6C, PSMD5, LY6G6C, HOOK1, NCF4, S100PBP, LGALS8, ZCWPW2, OVCH1, ZNF98, UGT2B11, FAM204A, PRMT3, CEP104, PRR23C, ZBTB16, TREH, SLCO2A1, PRSS58, OR13C3, ERC1, HTR1F, TBXT, C11orf65, AMT, RPS9, TFB2M, NHLRC1, ABCF2, HHATL, SMC6, PDGFD, S1PR3, SREBF2, PTGDR2, AFDN, EPHA2, APIP, KCNQ5, TRPM7, MRPL3, PCNX2, DCDC1, CIB4, ART3, P2RY13, PCMTD2, HTN1, TTF1, HCAR1, UCK2, PITX1, STX5, SIGLEC10, LOXL4, ZNF514, SLC23A1, ABTB3, GXYLT2, NLRP9, ZPBP2, IPO8, UNG, CLEC12A, NLRP4, SCARB2, OTUD7B, KLHL31, AGRP, OR52I2, C8orf82, TATDN2, CRISP1, YIPF7, PTPRA, MYEOV, SLC61A1, TGDS, GLUL, DORIP1, BRD4, CNKSR2, TMX4, IL12B, ATG9B, HRNR, STAP1, PNPLA8, TERT, XRN2, FOXO4, EXTL1, PHF21A, SDHAF2, SLC8A3, GALP, MDGA1, CP, WDR82, DDX55, PPFIA3, GH2, EXO1, PCNX1, MICALL2, NBR1, CCSER1, PCDHB15, RO60, AFAP1L2, PLEKHM1, OR6M1, DEF8, YAE1, EIPR1, EPYC, ARHGAP30, KIF21B, ERLEC1, CRABP1, INSM2, RD3, SIKE1, LAG3, LSM11, FCGR3A, FEZF1, MAGEB6, FGGY, DHX58, ABL1, NET1, DBF4B, CYP4F2, PRKAG3, FBRS, CDCP2, CDH4, RBM23, MAP4K3, NUDT4, DNAH7, FAM114A1, CFI, ZFAND6, GPR142, L2HGDH, RPL17-C18orf32, IGFN1, CYP11B2, CNTNAP5, ZNF839, CTAGE6, DNAH1, CX3CR1, RELCH, CABYR, TM4SF1, QSOX2, EFEMP2, P2RX3, DDX50, PDIA2, ZNF835, NIF3L1, MYL11, LDB3, ZNF25, DMRT2, GPR12, ZNF284, ANO7, MCPH1, GRHPR, GPD2, CCDC102A, SESN2, CALHM4, TLX1, FCER2, TNFRSF10A, STIM1, PRDM15, ZFP30, ZNF823, CRAT, ZNF182, SDS, TMEM45A, NCKAP5L, GAPDH, ASPA, NRP2, ZNF493, ZNF41, ADCY2, AGAP2, PBX3, BTBD9, GARIN6, WDTC1, RGS6, SYNPO, MYBBP1A, RPL6, KIAA0319, CPPED1, OR10H3, FAM194C, ZSCAN2, RAB33B, IL31RA, SEC22C, TMEM108, AOC3, ABCA7, ECI2, ADAMTSL4, GJC1, POU2F3, TEX13A, ITGBL1, NOL9, ZFAND2A, EXOC6, BACE1, METTL23, RBM46, ARHGEF11, COL1A1, ADH1A, PCDH11X, SLC5A7, ECH1, CCT3, DDX42, TP53INP2, LCE1B, EN2, MFSD8, KCNAB2, ADAMTS1, PEX1, TRIM68, PLEKHA6, PSG3, ZNF497, TRIM10, AVP, SMARCA4, MMACHC, SLC39A4, RNF112, FARSA, DPPA3, KIR2DL1, HS3ST5, ACVRL1, TH, BRINP3, HLX, AGGF1, FADD, PJA2, PIEZO2, SLC46A1, KLK5, ZDHHC6, LAMA1, DNAJC19, LMOD1, IQCK, HAS2, BCL2L10, RIPK2, PRR5, LACTB2, GMPPA, PNPLA2, BRINP2, LGR5, RPAP1, ZBTB10, HPR, KCNU1, CHRNG, ZNF234, ADPGK, RBM28, TBX19, TEX12, SSTR4, SAFB2, VANGL2, MYO9A, PTPN22, PUF60, MCMDC2, OR8K5, OR52K1, VARS1, DLGAP5, SHD, TIGD3, RXFP1, ERAS, ABCE1, DPCD, SLC18A1, AGFG2, MATN4, MPO, PAAF1, CYP26B1, SENP5, FGF10, HLA-DPA1, H4C3, MORF4L1, USP9X, CSRP3, KRT10, DLC1, SHANK2, ANXA1, LCMT2, MTERF4, KCNMA1, TRMO, CLIC6, EMCN, ACOX1, SLC5A9, WARS2, FAM199X, FAAP24, GPR45, RILPL1, KIFC2, SMAP1, COX4I1, MTX1, TBX4, MINDY2, MAG, ADCY4, INSRR, RAB3C, DLST, ZFAT, KPTN, C1QL3, OTOS, CX3CL1, CCDC159, NCKAP5, ICA1, SPATA20, ATG14, TRMT9B, SERPINB5, LIN28B, GSTM5, NCOA7, ISCA1, PRKACG, PRPF40B, DYRK2, CMIP, PACSIN1, STARD6, MICAL2, TRAF3, GPM6A, MOGAT1, WDR48, DNAI3, CCDC88C, MYH3, ILF2, PDCL, CEP164, ZNF160, TOP1MT, GNL3L, NWD1, NRP1, SULF1, ZNF665, INSC, CORO6, NR2C2, RPL13, PRR19, GPR137C, CNBP, MYOZ2, SLC22A3, HTATIP2, LNPEP, IFT80, TMEM234, MAP3K19, NUP153, TBC1D3F, APOBEC3C, WBP1L, TET3, ARMC7, CERCAM, PYDC2, OR2A12, KIF26B, SMARCA2, HEXA, CAMKMT, MEAK7, ATP8B1, OPALIN, PLP1, ATG12, GORAB, KDM3B, PGK1, MYCBP2, POF1B, IKZF1, EDN3, OR52R1, PRB1, FBXW8, CERS4, TENT4B, NECTIN2, NXNL1, ACVR2B, PDE4B, PTER, LAP3, ACTC1, LRRC4B, DGKG, TDRD6, SLC3A1, ADAMTS13, KRTAP10-11, OR9A2, ITGA1, ZGRF1, TMC3, FRY, ALAS2, IMMP1L, MAP3K5, MYL2, LHX9, TRIM51, SNX15, GCSAML, AURKC, TBCC, MT3, NPY2R, UPP2, DUSP26, GTPBP4, NFKBIZ, MUC16, MR1, HHIP, NUP62, ETFB, FLI1, SYT16, VTN, PDE1C, MED14, PTEN, APPL2, CD40, SLC16A14, WWP2, ZDHHC2, ZKSCAN4, CCDC150, CD320, B3GNT3, RNMT, RPTN, IL13RA1, GLE1, OR2AG2, SLC28A2, MCHR1, ELOVL5, CD82, MAGEC2, DDX19A, PLA2G2D, KCNV2, ITGA2B, OGDHL, MYG1, NUDT1, EPAS1, PAXIP1, ELK4, MIX23, NR0B2, PRR11, ZNF529, MTHFD1L, ZNF777, OPRL1, USP29, ZNF253, TBC1D22B, PLEKHG7, CLHC1, SLC39A2, SACK1G, RUBCN, KLHL3, TTI1, RASSF6, ZNF79, OR4S2, LCN8, RBM4, OR2T4, SLC22A5, ZDHHC9, SLC27A1, MADCAM1, LDLRAD2, DOCK2, ZNF852, PBX2, PPP2R5E, C1orf159

Column: oncotarget-09-32161-s005.xlsx-Table_S5-Unnamed_0
Caption: load of the patient sub-cohorts exhibiting the somatic alterations against the wild-type patient groups (**Supplementary Table 5**)
Genes (20): MDC1, MSH4, CENPE, EXO1, REV3L, WRN, PRKDC, POLQ, CDK12, BRCA2, POLE, SHPRH, ATR, FANCM, KMT2C, ATM, ERCC6, BRCA1, LIG1, TP53
